Gene lists read by software from the paper's tables and supplementary files (Rummagene). Names were converted to human gene symbols, whatever the organism studied; row order is not kept.

Genes (16): ASPH, CD276, DPF3, EMB, ETV3, FKBP5, GUCY1A2, KCNN2, KRT6A, MAN1A2, MTCL1, PRKG1, PSMA7, SLC7A6, SLCO4A1, ZFP57
Column: fsoa-04-340.nxml-Table_1-GeneName
Caption: Table 2. We enumerated the 10 significantly up and downregulated circRNAs in each group (**Table 1**)  Significantly upregulated and downregulated differentially expressed circular RNAsGUCY1A2ETV3KCNN2MIR663ABAGE2KRT6ACD276ZFP57PSMA7RPPH1CDR1DPF3PRKG1SLCO4A1EMBFKBP5ASPHMTCL1SLC7A6MAN1A2

Paper: PMC6222276
